Paper: PMC5862758
Gene lists read by software from the paper's tables and supplementary files (Rummagene). Names were converted to human gene symbols, whatever the organism studied; row order is not kept.

Column: NIHMS929906-supplement-4.xlsx-Sheet1-Unnamed_0
Caption: membrane marker; p.Met22Lys showed less colocalization than ClC-2WT (Supplementary Fig. 4). RNA-Seq (Fig. 4a, **Supplementary Table 9**)
Genes (90): CLCN2, TRPM4, CCDC83, VDR, WSCD1, CCDC136, MYOM1, SELENOM, SPTSSB, EPPK1, PTGS1, TIMP4, TMEM272, SPRR1A, CENPV, COL25A1, SNAP91, KCTD15, CLEC4M, GALNT5, VIPR1, VGLL2, NR4A2, TRIB1, SPINK5, MC2R, CYP11B1, SDC1, MELTF, GRM8, CACNA1C, ADGRG6, SQOR, HSPA6, CABLES1, RPS6KL1, ETV4, ADAM19, MICB, B3GNT7, VEPH1, PRKCH, SCN1B, CCDC169-SOHLH2, HCRTR2, ST6GALNAC3, LUZP2, ACTG2, CXCL8, IGFBP4, ICA1, NUPR1, CTNND2, DNAJC15, NID2, ID1, TFPI2, PGM2L1, SLC6A17, EMX2, KIRREL3, KAZN, ARID5A, SCGB2A2, TINAGL1, NDRG4, HRC, LBH, EIF5AL1, KCNK12, GPC4, TLX1, PCSK1, INHBE, SLC24A3, RAPGEF4, ISM1, ACHE, MNX1, FOS, CD79A, TPPP3, SCG2, C1QTNF6, HSPB7, RNASE4, CYP11B2, CFAP221, RGS4, PITPNC1
